Source: Rummagene, which extracts columns of genes from supplementary tables. Genes are given as human symbols even where the study used another organism, and not in the table's order.

Genes (654): AADAT, AAK1, ABHD4, ABLIM3, ACACA, ACP1, ACTA2, ACTN1, ACTR3B, ADAMTS16, ADAMTSL3, ADAP2, ADH1A, AGGF1, AHCY, AHNAK, AIRIM, AKAP13, AKAP8, ALDH3B1, ALS2CL, ALYREF, AMOTL1, ANXA6, AOC3, ARHGAP1, ARHGAP20, ARHGEF17, ARHGEF2, ARHGEF25, ASF1B, ATIC, ATOSB, ATP10A, ATP2B4, AURKA, AURKB, AXL, BCDIN3D, BCL2L12, BEND3, BIRC5, BMERB1, BNC2, BOC, BOLA3, BRCA1, BRI3BP, BRIP1, BRIX1, BTF3, BUB1B, BZW2, C14orf132, C1QBP, C1QTNF7, C2orf15, C4orf46, C7, CAVIN1, CBLL1, CCDC134, CCDC138, CCDC34, CCDC43, CCDC59, CCDC8, CCNA2, CCNB1, CCNB2, CCNE1, CCNF, CCNJ, CCT2, CCT7, CD59, CDC20, CDC25A, CDC25C, CDC45, CDC5L, CDCA2, CDCA3, CDCA5, CDCA7, CDH2, CDK1, CDK14, CDK2, CDK20, CDK4, CDKN2B, CDKN3, CDT1, CELF1, CENPH, CENPM, CENPN, CENPU, CENPW, CEP78, CERCAM, CHAC2, CHAF1A, CHAF1B, CHCHD3, CHEK2, CHRNA3, CHRNA5, CHTF18, CILP, CKS2, CLIP3, CLU, CMSS1, CNOT1, CNOT10, CNPY4, COA7, COIL, COPZ2, COQ3, COX11, CPQ, CPSF3, CPXM2, CRISPLD2, CRMP1, CRY2, CRYAB, CSE1L, CSTF1, CSTF3, CYS1, CZIB, DAAM2, DAZAP1, DBF4, DCAF1, DCAF16, DCLRE1A, DDIAS, DDX1, DDX20, DDX39A, DDX46, DDX52, DENND3, DEPDC1B, DFFB, DHFR, DHX15, DHX33, DHX35, DHX57, DIMT1, DLGAP5, DNAAF9, DNAJB5, DNAJC2, DNAJC9, DSN1, DTL, DTYMK, DUSP1, DYSF, E2F7, E2F8, ECRG4, EEF1E1, EFCAB11, EFEMP2, EFS, EFTUD2, EHD2, EIF2S2, EMC8, ENOPH1, ERCC6L, ESPL1, EXO1, EXOC3L2, EXOSC7, EXOSC9, EZH2, F13A1, FABP4, FABP5, FAM117B, FAM161B, FANCA, FANCD2, FARSB, FASTKD3, FBL, FBXL7, FEN1, FEZ2, FGFR1, FHL1, FIGN, FIGNL1, FIP1L1, FOLR2, FOXM1, FUT4, FXN, FXYD6, FZD4, GABARAPL2, GADD45B, GAL3ST4, GAR1, GAS2L3, GCSH, GEMIN4, GEMIN5, GFM2, GGCT, GINS1, GINS2, GINS3, GLI3, GMCL1, GMNN, GNPNAT1, GNPTG, GPX3, GRPEL1, GRSF1, GSTM5, GTSE1, GYPC, H2AZ1, HASPIN, HAUS1, HAUS8, HCFC1R1, HDHD5, HEG1, HELLS, HGSNAT, HLX, HMGB2, HMGCR, HNRNPD, HOOK1, HOXB2, HSPA1L, HSPE1, HSPG2, HTR2B, IGF1, IGFBP4, IGFBP6, IL11RA, IL1R1, ILK, INTS2, IQGAP3, ITGB3BP, ITGB5, ITM2B, JAM2, JAM3, JPH1, JPH2, KANK2, KARS1, KBTBD8, KCNAB1, KCNB1, KDM2B, KIF11, KIF15, KIF18B, KIF20A, KIF2A, KIF2C, KIF4A, KIF7, KIFC1, KLF2, LAMP5, LARS2, LATS2, LBR, LCLAT1, LDOC1, LIG1, LIG3, LIMS2, LIN54, LIPG, LIX1L, LMNB1, LMNB2, LMO2, LMOD1, LOXL4, LRPPRC, LRR1, LRRC4C, LSM3, LSM5, LSM6, LYAR, LYL1, LYPD6, MAD2L1, MAIP1, MAMDC2, MAP1A, MAP3K12, MAP3K3, MAP6, MAP7D1, MAPKAPK5, MARS2, MARVELD1, MCCC2, MCM2, MCM5, MCM6, MCM7, MEST, METAP1, METTL2B, MGP, MINDY1, MIOS, MIS18A, MKI67, MMP19, MND1, MPRIP, MRAS, MRC2, MRM2, MRPL20, MRPS17, MRPS23, MRPS25, MRPS35, MRPS9, MRTO4, MSN, MTFR2, MTHFD1, MTIF2, MYB, MYBL2, MYC, MYLK, MYNN, NAE1, NANP, NARS2, NASP, NAT10, NCAPD2, NCAPD3, NCAPG, NCAPG2, NCAPH, NCR3LG1, NDC1, NDUFAF6, NEGR1, NFE2L3, NGFR, NLE1, NME1, NOL10, NOL11, NOL7, NOP14, NPM1, NPM3, NPR3, NSD2, NSMCE4A, NSUN2, NUDCD2, NUDT1, NUDT5, NUMBL, NUP107, NUP160, NUP205, NUP35, NUP37, NUP85, NUP93, ODC1, OIP5, ORAI3, ORC1, ORC5, OTULIN, PA2G4, PACRGL, PAFAH1B3, PAICS, PALM, PAMR1, PARPBP, PARVA, PASK, PAXIP1, PBK, PCNA, PDCD2L, PDE12, PDE2A, PDIK1L, PDLIM3, PDLIM7, PDZD8, PEA15, PEAK1, PGR, PHF19, PHLDA3, PIGW, PIMREG, PINLYP, PLK1, PLK4, PMP22, PNRC1, POC1A, POLA2, POLD2, POLE, POLE2, POLR1B, POLR1C, POLR3B, POLR3K, POP1, PPA1, PPFIA2, PPIC, PPP1CC, PPP1R18, PPP1R3C, PPP1R8, PRB1, PRCD, PRDM6, PRELP, PRICKLE1, PRIM1, PRIMA1, PRRX2, PSMA2, PSMA3, PSMA5, PSMD1, PSMD11, PSMD14, PSMD6, PSME3, PSMG1, PSRC1, PTGES3, PTGIS, PTMA, PTPMT1, PTRH2, PTTG1, PTTG1IP, PUS1, PUS7, PXYLP1, RAB3IP, RACGAP1, RAD1, RAD18, RAD51, RAD51AP1, RAD54B, RAN, RANBP1, RAPGEF6, RBBP5, RBL1, RBM12, RBMS3, RCAN3, RCC1, RCN3, RDM1, REEP2, RFC2, RFC4, RFC5, RIOK2, RIPOR1, RLIG1, RMI1, RMI2, RNASEH2A, RNASEL, RNF112, RNF34, RNFT2, ROGDI, RP9, RPA3, RPP40, RPS27A, RRAS, RRM2, RTN4IP1, RUNX2, RUSC2, RUVBL1, RUVBL2, SAAL1, SALL2, SAPCD2, SCARA3, SCLY, SCUBE2, SDAD1, SEC31A, SELPLG, SERBP1, SERTAD1, SGCD, SHC1, SKA2, SKP2, SLC12A2, SLC27A1, SLC35G1, SLC36A1, SLC39A13, SLIRP, SLIT2, SMARCD3, SMC1A, SNED1, SNRNP25, SNRPA, SNRPD3, SNRPE, SNRPF, SNRPG, SOX10, SPAG5, SPARCL1, SPC25, SRSF3, SSBP2, SSRP1, SSX2IP, STAB1, STAC2, STAMBPL1, STARD7, STIL, SUGCT, SUV39H1, SUV39H2, SYNE1, SYNPO2, TACC3, TAGLN, TBC1D10A, TBC1D24, TBC1D30, TBCA, TCHP, TDP1, TFB1M, TGFB1I1, THBS3, THOC7, THUMPD3, TIGD2, TIMELESS, TIMM50, TK1, TMEM127, TMEM63B, TMEM88, TMEM97, TNS1, TNS2, TOP1, TPM2, TPRKB, TPX2, TRAIP, TRAP1, TRIM24, TRIM28, TRIP13, TRIT1, TRMT10C, TRMT61B, TRO, TROAP, TSHZ2, TSHZ3, TSPYL2, TTC27, TUBA1B, TUBA1C, TUBE1, TUFM, TWNK, TXNIP, TXNL4A, UBA6, UBE2C, UBE2N, ULK4, UMPS, UNC5B, UNG, UQCC3, URB2, UTP15, UTP18, UTP4, VAT1, VPS35L, VPS9D1, VRK1, VTI1A, VWF, WARS2, WAS, WBP11, WDR3, WDR4, WDR43, WDR45B, WDR76, WDR77, XRCC6, YEATS4, ZBTB4, ZBTB47, ZFP69B, ZNF180, ZNF551, ZNHIT3, ZWINT, ZXDC
Column: Table_3.xlsx-Sheet1-GeneID
Caption: cell-cycle related genes (p-value < 0.05). Finally, 668 genes were obtained for further analysis (**Supplementary Table 3**)  Results of univariate Cox analysis of the 668 genes that were defined as cell cycle and survival-related genes in colon cancer  Click here for additional data file

Paper: PMC7701219
